Paper: PMC7813872
Gene lists read by software from the paper's tables and supplementary files (Rummagene). Names were converted to human gene symbols, whatever the organism studied; row order is not kept.

Column: 41419_2020_3379_MOESM8_ESM.xlsx-Table_S3-Table_S3_Human_primer_sequences_for_qPCR
Caption: (B2MG) and beta-actin (ACTB) was used for normalization. Primer sequences are listed in Table **S3**  Table S3
Genes (6): ACTB FABP2 LYZ MUC2 OLFM4 VEGFA
